Source: Rummagene, which extracts columns of genes from supplementary tables. Genes are given as human symbols even where the study used another organism, and not in the table's order.

Genes (16): CCK, CLPS, CREB3L3, FBP1, G6PC2, HNF4A, HS3ST1, KYNU, LDHA, PLCB3, SHH, SLC26A3, SLC27A2, SLC27A4, ST18, TDO2
Column: ijms-25-04780.nxml-Table_2-Gene

Paper: PMC11084495
